Gene lists read by software from the paper's tables and supplementary files (Rummagene). Names were converted to human gene symbols, whatever the organism studied; row order is not kept.

Genes (48): KLRB1 B2M RPL10 RPL32 FXYD5 FYB1 RPS15A RPS29 RPLP1 RPL3 RPL28 ICOS RPL9 RPS27A RPSA CD2 ARHGDIB TSC22D3 CD3D CD3G RPS3 NCOR2 BTG1 CD52 LTB RPS27 RPL11 RPL30 SPOCK2 RPL13 S100A4 RPL34 SRGN RPS12 CD7 RPL19 SARAF CD3E RPS4X EEF1A1 IL32 IL7R TPT1 CREM RORA RPS25 PTPRC LEPROTL1
Column: 12885_2025_15241_MOESM1_ESM.xlsx-Supplementary_Table_S2-Unnamed_1

Genes (48): ZFP36L2 ARHGDIB CD96 DUSP2 BTG1 EVL CD3D SRSF7 GZMH PLAAT4 CORO1A CD3E HOPX CD52 CXCR4 CD8A LEPROTL1 HCST SH3BGRL3 PTPRC ID2 NCOR2 CCL5 HLA-A SRGN KLRD1 CREM CTSW CCL4 CD7 HLA-C GZMA GZMB HLA-B CD2 CD3G TMSB4X RGS1 GZMM SARAF PRF1 IL32 GZMK CD8B CST7 NKG7 FYN B2M
Column: 12885_2025_15241_MOESM1_ESM.xlsx-Supplementary_Table_S2-Unnamed_2

Genes (50): HLA-DRB1 CD74 CD68 G0S2 HLA-DRA CST3 SERPINA1 LYZ GLUL BCL2A1 IL1B TYMP CCL4L2 TYROBP FTH1 LITAF SAT1 CXCL2 SOD2 FCGR2A HLA-DPA1 IL1RN SPI1 FCER1G CTSB NINJ1 ANXA5 LGALS1 NAMPT PLEK PLAUR IER3 CEBPB GPX1 NFKBIA NPC2 HLA-DPB1 CCL3L3 COXFA4L3 PSAP CTSS CCL3 AIF1 S100A11 CD14 LST1 CTSL FTL CXCL8 S100A9
Column: 12885_2025_15241_MOESM1_ESM.xlsx-Supplementary_Table_S2-Unnamed_3

Genes (50): BANK1 HLA-DPA1 RPS5 RPL18 RPL22 RPSA RPL5 RPL41 VPREB3 EEF1B2 EZR RPL8 RPL18A RPS25 RPL39 MEF2C RPL9 RPL19 HLA-DQB1 CD83 HLA-DQA1 RPL30 CD79A RPS29 RPL37 CD74 RPS27 RPS12 RPL26 RPS8 HLA-DRA CXCR4 TNFRSF13C RPL32 HLA-DPB1 RPS21 RPS27A HLA-DRB1 CD37 RPS23 RPS11 RPS10 RPL11 FAU RPS18 RPS13 RPL34 RPL7A RPS28 MS4A1
Column: 12885_2025_15241_MOESM1_ESM.xlsx-Supplementary_Table_S2-Unnamed_4

Genes (50): DSTN PRSS3 IFI27 TSPAN8 FXYD3 MGST1 RPS18 SMIM22 SFN PHGR1 TMEM141 COX5B MISP PPDPF S100A14 GPX2 PERP KRT19 LGALS4 GDF15 LGALS3 TFF3 RAB25 PRDX5 KRT8 CD9 TMEM54 S100A16 TXN MAL2 C19orf33 CD24 KRT18 AGR2 CEACAM5 GSTP1 ELF3 CST3 CLDN7 SPINT2 CLDN3 PHLDA2 EPCAM TPM1 LCN2 S100P CLDN4 S100A10 TMSB10 S100A6
Column: 12885_2025_15241_MOESM1_ESM.xlsx-Supplementary_Table_S2-Unnamed_5

Genes (49): TPM1 C1R GSN TIMP3 CALD1 FN1 MYL9 COL6A3 IGFBP7 COL6A1 EGR1 COL6A2 SERPING1 FSTL1 C11orf96 SELENOM MFGE8 C1S LAPTM4A FBLN1 TPM2 LGALS3BP DCN DSTN IFITM3 COL1A1 LUM SERPINF1 NNMT S100A13 COL1A2 IGFBP4 CST3 AEBP1 SOD3 TIMP1 SERPINH1 COL3A1 SPARC RARRES2 CAVIN3 CD63 NUPR1 LGALS1 BEX3 THY1 PCOLCE MFAP4 MMP2
Column: 12885_2025_15241_MOESM1_ESM.xlsx-Supplementary_Table_S2-Unnamed_6

Genes (44): PIM2 SELENOS XBP1 DUSP5 SSR4 RRBP1 CD38 ITM2C FKBP2 SDC1 HSP90B1 PDIA4 MZB1 SPCS1 SPCS3 CD27 DNAJB9 JCHAIN PLPP5 FKBP11 SPCS2 FCRL5 SEC61B ANKRD28 SDF2L1 TENT5C MANF POU2AF1 PRDX4 CD79A SEC11C PRDM1 ERLEC1 HERPUD1 UBE2J1 TNFRSF17 MYDGF DERL3 SLAMF7 SSR3 GNG7 LMAN1 CRELD2 TRIB1
Column: 12885_2025_15241_MOESM1_ESM.xlsx-Supplementary_Table_S2-Unnamed_7

Genes (49): CCDC85B HSPG2 NPDC1 ENG SPARCL1 CAVIN1 RAMP3 ARHGAP29 MGP SPARC PDLIM1 APP A2M RNASE1 VAMP5 TCF4 IGFBP4 NFIB EMP1 FKBP1A CD93 CLDN5 PLVAP ESAM CLEC14A COL4A1 EGFL7 S100A13 COL4A2 GNG11 STOM IFITM3 HYAL2 GSN CD59 IGFBP7 HES1 TM4SF1 EPAS1 NHERF2 PECAM1 CRIP2 RAMP2 CAV1 IFI27 BCAM VWF SPTBN1 ADGRL4
Column: 12885_2025_15241_MOESM1_ESM.xlsx-Supplementary_Table_S2-Unnamed_8

Genes (49): IL33R LAPTM4A BIRC3 LMNA KIT TPSAB1 VWA5A SELENOK RPL34 PLIN2 FOSB ANXA1 ACSL4 TPSB2 DDIT4 HPGD ALOX5AP VIM LTC4S FCER1G GATA2 NFKBIZ AHR MS4A2 CLU SRGN SDCBP GLUL MT-ND3 NFKBIA VEGFA TYROBP BHLHE40 RGS13 NR4A1 CD63 JUND SAMSN1 HPGDS ELL2 LMO4 CD9 KDM6B CPA3 SLC18A2 RHEX CAPG HDC GADD45B
Column: 12885_2025_15241_MOESM1_ESM.xlsx-Supplementary_Table_S2-Unnamed_9

Genes (50): HSP90B1 IRF4 HLA-DQA1 HLA-DMA IRF8 JCHAIN TSPAN13 SLC7A5 NR4A3 NPC2 PLAC8 IRF7 SOX4 GPR183 CLIC3 LDLRAD4 LILRB4 GNA15 RGS2 HLA-DQB1 C12orf75 SERPINF1 RUBCN ALOX5AP NR3C1 IL3RA HLA-DPB1 IRF2BP2 SLC15A4 LILRA4 HLA-DRB1 TYROBP THEMIS2 RAB11FIP1 SPCS1 CD74 PPP1R14B HLA-DRA HLA-DPA1 GZMB SEC61B SEL1L3 PLD4 SLC20A1 TCF4 TXN HERPUD1 GPX1 BID ITM2C
Column: 12885_2025_15241_MOESM1_ESM.xlsx-Supplementary_Table_S2-Unnamed_10

Genes (50): CAVIN3 GSN MPZ SPARC MARCKS CLU SEMA3B CCN1 PEBP1 COL1A2 IFI27 S100A10 S100A6 CALM2 PMP22 IFITM3 MATN2 TUBA1A PSAP CD59 FXYD1 LGALS3BP TIMP3 NRXN1 CST3 IGFBP7 MYOT LGALS1 TMEM176B NDRG2 LGI4 VIM MT2A CNN3 ANXA2 ALDH1A1 SCN7A COMT GPM6B CDH19 RHOC DKK3 PRNP SPARCL1 S100B SPP1 PLP1 CD9 CRYAB DST
Column: 12885_2025_15241_MOESM1_ESM.xlsx-Supplementary_Table_S2-Unnamed_11

Genes (29): S100A6 TSPAN1 MUC1 KRT19 NDRG1 CD55 TFF1 CEACAM5 S100A11 GPRC5A EMP1 SDCBP2 CD59 LMO7 LAMB3 FXYD3 RHOC SPINT2 SERINC2 SH3BGRL3 ANXA1 QSOX1 SLC6A8 S100P CSTB CEACAM1 TMBIM1 MUC13 ERO1A
Column: 12885_2025_15241_MOESM1_ESM.xlsx-Supplementary_Table_S3-Unnamed_1

Genes (27): DPH5 RPL13 RPL26 EIF3H RPS7 RPS18 RPL21 EIF3E TATDN1 HBA2 CD70 NOPCHAP1 GAL NPM3 RPL7 FABP6 LCN15 RPS19 RPL5 RPL18A FBL RPL14 LDHB RPS2 RPL6 RPS3A COXFA4L2
Column: 12885_2025_15241_MOESM1_ESM.xlsx-Supplementary_Table_S3-Unnamed_2

Genes (30): CENPW HMGB1 TUBB CKS2 HMGN2 LSM5 H2AZ1 BIRC5 CDKN3 SNRPF HNRNPA2B1 LSM4 UBE2C RANBP1 LSM3 RAN LDHB PCNA TUBA1B PTMA TK1 NUCKS1 MAD2L1 H2AZ2 CKS1B PTTG1 DTYMK STMN1 PCLAF HMGB2
Column: 12885_2025_15241_MOESM1_ESM.xlsx-Supplementary_Table_S3-Unnamed_3

Genes (30): RPL23 ERGIC3 CD9 EIF3E RPS9 RPL21 YWHAB PRDX5 EIF6 IFITM3 FCGRT RPS20 PSMA7 HSP90AB1 COMMD6 RPL7 DPEP1 SLC12A2 RPL39 RPS21 EPCAM SLC25A6 RPL10 PERP RPS27A RPS4X RPS7 RCN1 DSTN UBC
Column: 12885_2025_15241_MOESM1_ESM.xlsx-Supplementary_Table_S3-Unnamed_4

Genes (21): RSRP1 PPP1R10 NKTR HSPA1A HES1 HEXIM1 TLE4 PLCG2 INTS6 GADD45B HSPA1B SON AHI1 NFKBIZ PNISR ARGLU1 MAFB SOX4 CSKMT TAF1D JUN
Column: 12885_2025_15241_MOESM1_ESM.xlsx-Supplementary_Table_S3-Unnamed_5

Genes (26): MT2A CA4 HMGCS2 PKIB ADH1C CEACAM7 FABP1 CA2 MT1H GUCA2A LGALS3 GUCA2B COXFA4L3 GPR15LG LGALS4 FABP2 MT1X ITM2C MT1G MT1E PHGR1 JCHAIN PIGR TST SRI MT1M
Column: 12885_2025_15241_MOESM1_ESM.xlsx-Supplementary_Table_S3-Unnamed_6

Genes (30): KLF4 AQP3 SEC11C GMDS STARD10 TFF3 HES6 HEPACAM2 ST6GALNAC1 NPDC1 TSPAN13 ITLN1 KLK12 WFDC2 REP15 SH3BGRL3 ELAPOR1 CD63 SELENOM SERPINA1 FCGBP SPINK4 MYADM FAM3D KLK1 LRRC26 LGALS4 XBP1 REG4 SMIM14
Column: 12885_2025_15241_MOESM1_ESM.xlsx-Supplementary_Table_S3-Unnamed_7

Paper: PMC12742196
